Paper: PMC11582065
Gene lists read by software from the paper's tables and supplementary files (Rummagene). Names were converted to human gene symbols, whatever the organism studied; row order is not kept.

Column: fonc-14-1471109.nxml-Table_1-Targets
Genes (6): TP53 EGFR CASP3 JUN TNF AKT1

Column: Table1.xlsx-Sheet1-Unnamed_1
Genes (56): DPP4 AKT1 ICAM1 MAPK1 RB1 PTGES BCL2L1 PRKACA TOP2A GSTP1 VEGFA MCL1 CASP7 XIAP MDM2 CCND1 TNF BIRC5 PTGS2 IL10 IFNG RELA PCNA APP NUF2 CDK4 MMP9 JUN INSR CASP9 NFKBIA EGFR IL4 TYR CD40LG HMOX1 CASP3 NCOA2 XDH IL6 IL2 ADCY2 PPARG PIK3CG TOP1 PRSS1 CDKL1 TP53 MET SLC2A4 MMP2 PTGS1 AR MMP1 ERBB2 CCNB1

Column: Table1.xlsx-Sheet2-Supplementary_Table_S2_Related_targets_of_NSCLC
Genes (1397): VEGFC MYB MTA1 CCR1 CDKN2B CYP2D6 MAPK3 CLDN1 UCHL1 MEN1 HSP90AA1 COPA HGF HABP2 PDPK1 CCN2 COTL1 DHFR CILK1 SYP POLE HLA-A AMFR BIRC5 NANOG PRKCG NUMA1 ATG7 NT5E CCL5 PDGFRL YY1 CDC73 MAPK1 AKR1C1 UGT1A9 SREBF1 EREG SELP ARID1A HDAC2 BPIFA1 CXCR4 CACNA2D1 BRIP1 IGFBP3 FH TRAF6 NAF1 NQO1 PLA2G4A ANXA1 SELE CFLAR TNFRSF1B DDR1 THBS2 NDRG1 RARS1 CRB1 CDKN3 CEBPB MARCKS NGF EML4 CDH3 DSP ENO2 PIK3CD GRP TK1 WRAP53 CCL3 LMNA SIRT1 TLX3 ZFHX3 MAP2K2 SLMAP YAP1 RALBP1 DKC1 PPP2R1A ELOC MNDA VCL EDN1 CPS1 TP73 ACVRL1 UBXN11 BIRC3 CXCL8 DDX5 MAPK8 TNFAIP3 FANCA MBL2 MAP3K8 BAP1 ERBB4 PRCC ESR2 PIK3CA KITLG TREML1 MAPK9 UGT1A1 CSTA ADAM10 CDK7 MMP13 MSH2 TUBB3 RAD54L TP63 EBAG9 TERT HPRT1 FOLR1 SLC34A2 B2M PTCH1 FOXO1 HDAC1 PRKAA1 PDGFA ERCC6 PECAM1 CRABP2 AGER DLEC1 NOD2 VTN POSTN HFE LEP MSH6 CD3G CSNK1A1 ALK ADAM12 CYP2B6 HIF1A FANCG KDM4C IL24 KAT5 MYLK NTHL1 DPP4 HLA-G CDK12 TNFSF10 IL1RAP EDNRA GSTT1 BLACAT1 PLK1 HLA-B ADH1B KDR MTAP CALCA IGF2R CD40LG H2AC18 MUC2 E2F3 MAD1L1 NFE2L2 IL6ST MMP10 POLK TYK2 CD63 ALDOA CD74 XRCC5 CD86 GZMB NECTIN4 BIRC7 SFRP1 CCR3 CDCP1 ITGAL ITGAV RNASEL ANGPT2 LGALS1 DPYD PAX6 GFAP BCL9 AURKB PROM1 PRKACA MET EIF4G1 THBS1 MMP12 NOTCH3 EGLN1 MAP2 MMP14 BCR DNMT3A FSCN1 CALB2 PTEN RELN PDGFRB EPCAM DUSP1 FOSL1 IGFBP1 SIX1 CYP1B1 XRCC3 FLT4 RAC1 MITF TREM1 IL12A MALL PHB1 AFP TOP1 RPS6KB1 IL4 HCLS1 EIF2AK2 ICOSLG BMI1 CHUK SPDYA SOX9 DRD2 SEMA3B CYP2A6 DLC1 CADM2 MVP MAGEC2 SOX10 KIT CCDC110 CXCR5 RYR1 ALDH1A1 HBEGF MAD2L1 CHI3L1 TLX2 IL3 CTNND2 GJA1 FASLG SERPINB5 FHIT MTHFR HPGD ADORA2B CCN1 MCM4 SMAD7 SSTR2 CYP3A5 ERBB3 ANXA2 NCAM1 NOTCH1 PARP1 RBM5 TIGIT BBC3 E2F4 SHC1 IDH2 DES FOS RAG2 RXRA CD151 HMGA2 ATP13A3 CASR CYP2C8 LYN CSNK2A1 PRKD1 SCUBE3 CBL SOX4 BCL11A CADM1 SMO FGF9 ATR FUT4 SPOP LEPR FEN1 PDGFB KLF2 ILK CSF3 CFH MSR1 PDCD6IP MTDH EPOR KEAP1 STAT5A NTRK1 JUP RAD51 CD163 SOD1 S100A4 ABCC4 PALB2 NR1I2 NTRK2 MYEF2 CDH2 ITGB2 CASP2 SERPINB2 SELL EZR CYP2C19 FOXP2 VANGL2 SLC29A1 RUNX1 TRAF3 DAPK1 DPP9 FGF1 AKR1C3 BMPR2 RPL5 TPX2 EPHB4 CDK6 IKBKG WNT4 HSPB1 IL13 EPHA2 MUC19 ZNF793 FSTL1 ROBO1 L1CAM PRDX1 LCK TATDN1 STIM1 MCC IL1A REV3L VWF NCOR2 PIK3CG SPINK1 PMS1 HOXB13 CREBBP PTPRC CDC23 AKT1 FOXO3 SPHK1 PGBD3 IL2RG IL2 RABL3 PDK1 AKR1B10 XRCC4 XPA RARA CCND2 THBD SNAI1 RIOX2 FAT1 S1PR1 ALCAM MLH1 PRKDC CD4 INSR IRF4 XAGE1B CDCA7 ACHE TIMD4 BCAR3 AKT3 SLC22A3 NOS2 PIM1 NR3C1 IFNA2 TUBE1 MMP8 CCND1 TNFRSF9 PARD3B IFI27 KLF4 BCL2L11 TNC F2RL1 FOXA1 IFNA1 C14orf132 CD55 ETV6 SPP1 SYK ID1 RUNX3 CDC6 ATRX CUL1 MMP9 TRAF2 CCNE1 TG IL12RB1 MARS1 USP8 CLU SOS1 CXCR1 CDK4 CCNH CD36 TTN IRS2 PPP1R13L RECQL SFN CDK2 MPL RSPO1 PIK3R1 GREM1 SERPINA3 FN1 STAT6 XPC RPL11 CD28 ENPP2 ITK TREML4 PLCG2 RPSA GADD45A GPSM2 CTSB FAM13A PPP6C MUC21 H4C16 GSTM3 MUC5AC H3-3A CDKN2A CDKN2C SPRY2 TNFRSF10D DRD4 SFTPB FOXF1 TFEB DSPP DDB2 SERPINF1 CD46 COPS5 OGG1 A4GALT CXCL5 PBRM1 LAMA4 CHRNB4 CX3CR1 E2F2 VTCN1 PLAUR SMARCB1 MTR NQO2 MSLN KRT14 ERCC2 CES2 TFE3 PDCD10 LEF1 GPRC5A RAF1 PTPRN TP53 MUC3A CDH1 CD14 HRAS MYCL TCF3 CD274 DKK3 CSF1R PDCD1 GLI2 CDC20 VEGFA SAT1 MAPT CCL11 MUC16 RXRB MMP11 MST1R RASSF1 IL9 TRNT1 ECSCR ADAR SPARC CASP1 THY1 CD40 MECOM COL18A1 KMT2A BTRC PRKCB S100A2 IL15 NPM1 HSP90B1 PARD3 MPO TREML2 ERBB2 CD2 SKP1 HDAC4 ABCC6 ELN PRKN DMTF1 MUC5B ARNT HPSE HSPA1A CLPTM1L TOP2B TERF1 PIN1 PLA2G2A FNTB FBXW7 IL1R1 TP53BP1 RET BTK MUC20 GMCL2 SFTPD CYP2C9 CD247 PSCA TLR9 ITGB4 BMP7 PTTG1 CWH43 PTPN11 MZB1 CD47 SPAAR PTGS1 CD27 SDC1 IRF1 TREM2 CHGA SFTPA2 MAP2K4 NRG1 EGF TCF7 CASP9 FOXE1 ABCC3 ERCC5 CTCF HSPD1 MYH9 LIG4 CASP10 LRP1B CFTR CYP19A1 CAGE1 GLI1 MT-CO1 CCL4 GSN RAP1GDS1 POU5F1 FOXN2 TFDP1 CDKN1B TWIST1 CDCA8 LPAR1 MICA RUNX2 BRCA2 MLH3 GSTP1 TFF1 ANPEP SQSTM1 SLC2A1 FADD PIK3R3 SGK1 TKT TUSC2 RPA1 CTSD SETBP1 ETS1 SLC2A3 GCM2 ABCB6 CYCS CHRNA5 STMN1 HSPA5 ABCC1 CTAG1B HSD17B1 CADM3 PPARA HSPA8 SDHAF2 NNMT LOX ANXA5 HLA-C PGR ELANE YWHAE JAG1 BID IFNG STIL KMT2D NCOA3 BMP4 BAD AXIN2 TUBB1 IL10 ENG SOD2 LIF BCL2L1 CDH13 ANGPT1 FGFR1 CD3E TSC1 IKBKB TGM2 FGFR4 THPO HLA-DQB1 VCAM1 XIAP GNAQ MAP2K3 PEBP1 GPER1 PBX1 FOXP3 ETV4 DLGAP2 BLNK IBSP CEACAM7 LAMA5 FAS MED12 APEX1 GATA6 CD24 APAF1 WNT7A DCK RHOA KLK3 NFKBIA NR4A1 BUB1 IDH1 TIMP2 NAMPT PCNA KRT8 BMP2 IL4R CXADR IL7 ELAVL1 CDC20B AR PLCG1 PGF TRIP13 PRKCE MRE11 GDF15 ABRAXAS1 CYP24A1 VIM PTCRA PDCD4 SMIM31 CD9 PKM GCLC BARD1 VIP DCN ACTN4 XBP1 SMARCA2 DDIT3 NRP1 MDM4 ITGA2B RB1CC1 ROS1 ERCC4 GATA3 PML FANCD2 PLG PAX8 NCOR1 TNF DICER1 SMPD1 INTU TRIM28 PBX2 CCNG1 DYNC2H1 FANCF SFTPC ARAF NR1H2 STAT3 HLA-DQA1 FGFR3 MAPK14 CDK1 SIRT3 NKX2-1 BAK1 EPHX1 TCF4 KRAS HDAC9 MAGEC1 ARCN1 MIF TBL1XR1 SLC67A1 IL6R LAMP3 ITGA9 PIK3R2 CDC42 CIP2A CDC25B MAP3K2 FOXA2 NME1 MAPK7 CYP2E1 LAMC2 NAPSA PTCH2 WIF1 CASP3 FGF7 ADAM17 FGF10 TGFB1 RXRG ATP2A2 LGALS3BP LATS2 SMAD3 XPO1 FAM107A SLC49A4 PRKCD TNFRSF10B PTPN12 EBF1 CEACAM6 ZYG11B TUBA1A CTSL PTPN1 ITGA2 NAT2 LRRC56 SLCO1B3 MCAM DELE1 CTSK CAV1 IL17A ABCB11 NLRP3 NFKB1 CIDEC KRT18 SETD2 PPP2R2A CHEK2 TUBB ITGA5 HMCES NRAS IL18 GLI3 CDKN1A SMAD2 CDH10 SERPINA1 IL6 DMBT1 STK11 TUBD1 PDCD6 FOXP1 SMARCE1 CXCR2 CEACAM5 GATA2 TNFRSF11A KLF5 PDCD1LG2 EPHA3 APOB SOX2 CSAD HOPX SMARCA4 EPAS1 RHEX ICOS LDHA PMS2 PPARG ERG BCL10 ENO1 PPIA CLDN4 MUC4 MAP4 CD81 CTNNB1 SHH TUBA1B CD80 RARB TLR5 RHOB KRT5 ACTB FLNA MCF2L2 PRDM14 MAGEA3 KRT20 RAC2 RAP1A CDK5 PIK3CB CDC7 GSK3B RIPOR2 SLC25A5 BMPR1A EXO1 CD3D LECT2 HNRNPA2B1 TUG1 DNMT3B GSTM1 MMP1 KMT2C NUCLEOLIN TUBG1 CCR7 CD82 CDK9 E2F1 XRCC6 CASP7 PTGER4 RAD51C ZNF521 PLAU WWOX SERPINE1 ITGB3 AAMP HMGB1 TFRC FARSB FLT1 TCF7L2 BCL6 CHRNA3 NBN IQANK1 SMAD4 CREB1 ALB ACTC1 PSG2 CXCR3 ZNF461 MSH3 PDGFRA IL16 MDM2 IL10RA AIFM1 BANK1 CXCL10 GATA4 WNT5A TGFA RIPK1 MYO18B EIF4E TYMP MAX TIMP1 MYD88 DBR1 PSMB8 ABCA1 TUBA4B HK2 TSC2 NTS IL2RB MCM2 DLL3 RPS19 HSPA4 HSPG2 PTPN13 BCL2 ERCC3 TCTA EZH2 TIMP3 XRCC1 IL1RN LTA DUSP6 GDNF AGO2 STAT5B LGALS3 TFPI2 JAK1 SPI1 CDC14A FLT3 ALOX5 ITGA6 TLR7 PTGES SHMT1 JAK3 ACTA2 CYP3A7 COL4A2 SCGB1A1 WNT3A EGR1 PAK1 GCM1 SF3B2 PREP FAT4 CRP RRM2 TOP2A CYP17A1 CCR6 ZEB1 PTHLH CDH5 RBM6 BRMS1 IRF8 CEBPA JUN VHL MGMT CDC5L SERPINB3 F3 CXCL1 PRKCA ACKR1 IL12B RB1 AXL CSK AKT2 SLC19A1 CT83 COL4A3 ALDH2 PTGS2 BAG1 TXN SOCS3 WEE1 POR MKI67 KIR3DL1 PAX5 ZBTB16 TGFBR1 TLR2 BCAR1 RBL2 FGFR2 FYN CA9 ALG2 SLCO1B1 ADA TNFSF11 NFATC2 EVA1A PRKAR1A BTG2 TCIM MTUS1 HDAC6 SNAI2 MSN TPBG CTLA4 GMCL1 JAK2 LIG1 TNFRSF1A ASCL1 EPHB2 VDAC1 GHRL AGTR1 RAD50 PTK2 RASA1 WNT3 F2 CXCL12 ING1 HK3 HESX1 YBX1 DROSHA ROCK1 MYCN IDO1 DDX3X DCANP1 ABCG2 FCRLA TF NTRK3 CRIPTO FANCC GAPDH TAP1 PRKCI DLK1 TLR4 IREB2 ABCC10 POMC LAMC1 APC CCL2 ITGA3 ITGA11 TGFB2 IFNB1 BSG KLRK1 SRC TRAT1 MAGEA1 EHBP1 LZTR1 CD44 SEMA3F MUC6 PDPN MAK CTAG2 PRL CGREF1 KLF6 GNAS HSF1 XRCC2 AHR CEACAM3 TRIM24 MMP3 ACE XAGE1A IGFBP2 CYP1A1 FANCI CLNK S100B ESR1 SLC22A1 STK4 CEMIP MYC IL1B CDA LHCGR WDPCP CDC25C GAST NGFR CASP8 DKK1 RBBP8 KRT7 ADRB2 EIF2AK3 TMPRSS2 TGFBR2 BGLAP BRINP1 CCKBR CD34 TINCR FGF2 BST1 INS HMOX1 FDCSP MUC13 CHEK1 BECN1 KDM1A ATM EPO ZEB2 RHEB BIRC2 LCN2 NOS3 ODC1 CSF2 PEG10 CKS1B NF2 EFNB3 F2R MMP2 CALR IGFBP7 DIABLO TNFRSF10A NOTCH2 SOCS1 CP CCND3 PKHD1 KCNK3 HMMR BRAF APOE ESM1 LPL PXN CCNA1 PPP2R1B STAT1 ICAM1 GGPS1 CCR2 TGFB3 IRS1 LAMB3 ERCC1 CHKA GADD45B RELB LATS1 CUL3 ITGAM MAP2K1 MCM7 CAT MXRA5 CYP1A2 HOXA5 FASN TEK IL11 ARID2 WNT1 PLAG1 EP300 IL2RA RELA HNF4A UHRF1 ABCB1 ZAP70 SDF4 ASXL1 CYLD GLUL MCM3 ECT2 CTNNA1 GPC3 H2AX CEACAM1 TNFRSF11B AURKA HLA-DRB1 FGA PTK2B CD59 AREG PTPRG CPA3 TAL1 TRAF4 BAX SFTPA1 FCGR2A RRM1 POT1 TLR3 HBB IGF1R VDR TOP1MT NFKB2 PDE10A SRSF2 ITGB1 ZMYND10 MUC1 CDC25A PRF1 HES1 TTK RECK ACE2 BMP6 TYMS GRB2 AXIN1 CDKN1C DDR2 NF1 NEDD9 TRAF1 CDX2 SF3B1 LAMA1 FMO2 BUB1B IGFBP5 CLDN7 HP BRCA1 CYP3A4 RACK1 TJP1 TFAP2A MEMO1 USP7 CTTN CCNE2 ZYG11A EGFR CTNND1 SKP2 DNASE1L3 HAVCR2 CDC27 COL11A1 MUTYH BDNF BCHE PALLD NES EXT1 VEGFD IL7R CES1 RHO MXI1 IGF1 CCNB1 IL5 C11orf65 RASSF5 CCNA2 KRT19 CHL1 U2AF1 MTOR WT1 MCL1 MMP7 MS4A1 GPX4 S100A9 MME GPX1 MAPK10 GADD45G FPGS PPM1D ABCC2 IGF2 EIF4EBP1 COMT PTPN6 EPHA5 ABL1 CD8A EGFL7 NSD1 COL1A1 ADIPOQ EPB41L3 MAGEA4 LZTS1 CUL4A CSF1 DNMT1 SP1 CD48 GJB2 BOD1 FOXM1 SST RCVRN RBM38 HDGF GRPR
